Gene lists read by software from the paper's tables and supplementary files (Rummagene). Names were converted to human gene symbols, whatever the organism studied; row order is not kept.

Genes (40): SLC25A4, IL17RB, NARF, AURKB, TRIM25, TIAM1, ARFIP1, ACO2, ITGB5, LAMA3, VLDLR, NDUFS6, CD9, EIF4EBP1, SLC2A5, IFI44L, DHRS7, GRWD1, CALCRL, ABCG4, GJA1, CDKN1B, ARHGAP5, NFIL3, CREG1, BTG2, PLPP1, HLA-E, RGS16, SNAPC4, CSF2, PROS1, SLC1A4, RFC4, KLK8, TSC1, HERC6, LEPR, CITED2, APOBEC3G
Column: JCMM-28-e18520-s002.xlsx-Supplementary_Table_2-CFLAR

Genes (41): SPP1, PAPSS2, FCN1, PSME1, ANP32E, FOS, NDUFA7, APOD, PRKAB1, PROP1, GSN, UNG, CDC25A, DUT, PRDX1, CSF3, AAAS, CLU, CBFA2T3, ALDH8A1, CBL, JMJD6, APOM, HMGCS1, CHRNA1, CDK2, TIMP3, EIF4A1, CBR1, FANCC, CD2, FAH, GCLM, PCSK4, BCKDHB, PLOD2, STEAP4, TIMP1, LAMC2, PPARG, CMPK2
Column: JCMM-28-e18520-s002.xlsx-Supplementary_Table_2-RIPK2

Genes (40): GZMK, AURKA, NRAP, SFN, EIF2S1, QSOX1, TRIP13, FBXO7, DMAC2L, ALDH2, CCL5, TSPAN8, NET1, GOT1, STOM, LGALS7, ACLY, CD9, F2RL2, BMP2, PSMA4, GLDC, SSPN, SAMD9L, MPHOSPH10, IDI1, TOR1AIP2, POLR1H, FH, GPR132, GUCY1A1, LEF1, NR3C2, PLAAT3, WARS1, GRHPR, TFF3, IL13, NASP, EXT1
Column: JCMM-28-e18520-s002.xlsx-Supplementary_Table_2-NFKBIE

Genes (40): ME2, H1-0, COL3A1, TIMP3, PRKCB, SLC7A5, H2AX, IL4R, CXCL3, SERPINE1, CASP1, CTNNA1, RFC4, RPS3, SLC29A2, MLLT10, FAS, RTP4, ACOT2, BMPR1B, UGCG, PDGFB, DST, LRPPRC, ABCA6, TATDN2, TPI1, EPSTI1, HRAS, F3, STX5, CD9, TGFBRAP1, STAG1, NDUFV2, HSD11B1, IFNGR1, SRP19, CMKLR1, SOCS1
Column: JCMM-28-e18520-s002.xlsx-Supplementary_Table_2-NR4A3

Genes (40): ELOVL6, PDK2, NAT1, SERPINA5, SLC35B1, FASLG, G0S2, CD99, PTPN2, CCND3, RABGAP1, GINS2, SLC5A6, SPAG4, ITPA, MVP, PDK3, NOS1, SCRN1, UBA7, CLU, HEBP1, TMEM176B, KCNH1, CCND1, NLRP3, VCAM1, CFH, GPX1, AMPH, TGFB1, XPOT, SNRPG, OXA1L, STARD4, GNA14, PLK2, HMMR, RETSAT, NFKBIZ
Column: JCMM-28-e18520-s002.xlsx-Supplementary_Table_2-PHLDA1

Genes (40): KARS1, PARP14, CTNNB1, GJA5, ART3, ABCC8, MIOS, HBD, BCL10, ASNS, IL15RA, EIF4E, NDUFC1, FLNB, CASP10, PREP, PHB2, DCC, POM121, LSM4, MAP3K8, SEC31A, FSCN1, E2F8, IL4R, FBXO5, JAGN1, PSME2, IMPA2, CYB5R1, ANKZF1, P4HA2, FADS1, MDH2, CCN1, IQGAP2, SLC22A5, TLR6, ADGRA2, CASP1
Column: JCMM-28-e18520-s002.xlsx-Supplementary_Table_2-IER5

Genes (40): PECR, POLQ, LTA4H, HSP90AA1, RAB4A, BRF2, CCNB2, COL16A1, CHAC1, UGP2, DHCR7, CLTC, TMEM97, MXD1, CLN6, PF4, MYF6, SNCB, GAPDHS, TNFAIP2, EPHX2, CA2, RRAD, ADORA2B, ITGA4, EDIL3, SSB, LRP1, IGF2R, PSMD14, WFS1, B2M, VAMP7, CITED2, RCHY1, BRCA1, ARAP3, LAPTM5, NUDT4, UQCR11
Column: JCMM-28-e18520-s002.xlsx-Supplementary_Table_2-TNFSF9

Genes (40): FBXO9, MYH2, MYBL2, PCNA, RFC5, EZH2, GNAI2, GCH1, CSF2, FGD4, IFITM2, TGFB2, COL1A2, COL2A1, STC2, ENO2, IDH3G, CD38, GP9, CALD1, LPIN2, PTGES, EIF4H, NIBAN1, MYOF, SLC26A2, CAT, BCKDHB, NDUFA5, CTSD, CD37, SCAMP3, POLE3, PEX12, CDC25B, ALDOB, PSMA4, TRIM5, NPHP1, TSC2
Column: JCMM-28-e18520-s002.xlsx-Supplementary_Table_2-GEM

Genes (39): GOT2, AIFM3, IL6, MAGEE1, SRSF3, UROS, SAC3D1, GPX3, RAD21, CS, DUSP14, FGF22, POLD1, AP2B1, S100A9, CAB39L, UGT2B17, ABR, WWC1, JUN, SMS, CD79A, OLR1, PPA1, PDIA5, CDH1, CAT, CLGN, PLSCR1, RAD23A, PDK3, ACSL4, MAPK12, C1S, RPS27L, INSIG1, STC2, FAH, TGFBI
Column: JCMM-28-e18520-s002.xlsx-Supplementary_Table_2-GADD45A

Genes (38): IDH2, CCN5, MAST2, RB1, NPY4R, YKT6, ATP6V1G1, NABP1, STMN1, EXT2, CTSZ, RAB22A, ZMIZ1, CD38, CTSK, FYN, PLAUR, EMP2, CYP2S1, PTGER2, ELMOD3, INHBB, WAS, CCT4, SOCS1, RACGAP1, ERRFI1, PPP1CA, CPAP, LAP3, CLP1, GNMT, CIDEA, YWHAH, FBLN1, PGAM2, PALS1, HPRT1
Column: JCMM-28-e18520-s002.xlsx-Supplementary_Table_2-CXCL10

Genes (40): ITGAE, SEMA3B, SUV39H1, ABCC5, DUSP3, ORM1, NCK1, SGK1, RAP1GAP, BRPF3, DLK2, ATP5PB, SLC25A13, OVOL2, ACAA1, MYC, ZNF639, AP3B1, LSM1, GDA, LAMP3, AURKA, WDR37, LDHA, PPP1R15A, MTOR, NME4, ABCA9, ELANE, PPP3R1, CKS1B, TMCC2, CASP1, ACVRL1, CSF3R, MYOG, TFDP1, SGCB, JUP, ENO3
Column: JCMM-28-e18520-s002.xlsx-Supplementary_Table_2-PLK2

Genes (40): EIF2S2, PLAT, CDKN3, TPD52, PNRC1, MYC, HMGCR, CRYZ, ZMIZ1, SOD2, MYH4, WNT16, PRIM1, RETSAT, MUC1, CASP9, MERTK, GBP4, IL1B, SDAD1, GNAI1, SPI1, ITPK1, ACTN2, CENPF, ACSL5, HCCS, BLVRA, DLG5, ICAM1, HSP90B1, PIM1, ECM1, CLCN2, HMMR, KPNA2, FBP1, POLH, HGF, PRIM2
Column: JCMM-28-e18520-s002.xlsx-Supplementary_Table_2-BHLHE40

Genes (40): CDK4, INSIG1, EIF4A2, HPGD, HMOX1, WARS1, GYPC, ZNRF4, RAB40C, MSH2, ESRRA, NCOA7, CLU, RELA, APOC1, VPS28, ATP6V1H, HADHB, KIF20B, AEBP1, LONP2, CDA, TMEM164, MAP3K7, GATA1, RBP4, TNFRSF21, RDH16, IL4, LAMA2, MAPKAPK2, AGO2, ABCA2, PDK3, PMP22, GAPDH, E2F1, SLC6A14, SOX3, SLC35B2
Column: JCMM-28-e18520-s002.xlsx-Supplementary_Table_2-EGR2

Genes (40): FSTL3, PIK3R5, ANKH, STAT2, IL15, ERCC5, INMT, DHFR, ATXN2, CXCR4, CDON, TNFRSF21, SNRPD3, CRIP2, GBF1, ARL3, TSG101, LY96, MT3, WASF2, FDPS, LAYN, ATF3, ATP5PD, CHPT1, ITGB1BP2, GCKR, HIBCH, TNFAIP6, PSME1, TMEM140, SOD2, HBEGF, DHCR24, EIF4E, RBM38, CHAF1A, PGF, AGFG1, CDKN3
Column: JCMM-28-e18520-s002.xlsx-Supplementary_Table_2-SOCS3

Genes (40): SLC12A3, GNAI3, CD74, PDHA1, KRT18, CDH13, KLK8, MED13L, SUCLG1, CDA, MEF2C, LGALS3, CASP7, GPC4, SNAP91, PRDX2, IARS1, UGDH, ALB, DHCR7, GAPDHS, NOLC1, KLK10, FLT4, SLA, TPM2, GRB2, PPP1R2, PFN1, PIK3R3, ABCA8, MYH10, ISG20, USP11, NFIL3, IL7R, PSMD1, NT5E, CTSS, ATAD2
Column: JCMM-28-e18520-s002.xlsx-Supplementary_Table_2-SLC2A6

Genes (40): YBX2, GSPT1, SRF, NOS1, DDIT3, ALCAM, IRF2, TAF1C, RACK1, IL18, IMMT, FLT3LG, NOTCH2, PRSS36, FADS1, CENPE, SPON1, RHOB, INHBA, LUM, RPA1, CNN2, NDUFA8, GSTZ1, PSMG1, DDX10, MTHFD1, RNF123, STAT5A, ELOVL5, SERPINC1, PFKM, ECD, CAV2, GMPR, CD47, CHST2, EGFR, IRF1, SEMA3B
Column: JCMM-28-e18520-s002.xlsx-Supplementary_Table_2-PTGER4

Genes (40): GOT2, TAOK2, GABBR1, UCHL5, ADH7, RAPGEFL1, BMP2, PRF1, KRT18, TARBP2, CHFR, DNTT, CCND2, STS, GNE, MINPP1, PLA2G12A, DLD, ANXA1, PSMA3, PFN1, LMNA, TRIM14, TMEM45A, CYTH2, DIO1, RET, TGFB1, GEMIN4, STMN1, IDH3B, DAB2, CKM, SLC38A2, ITGA7, CNN3, FABP5, ATP1A1, SYNJ2, BUB3
Column: JCMM-28-e18520-s002.xlsx-Supplementary_Table_2-DUSP5

Genes (40): FUCA1, IGFBP7, YKT6, GADD45B, B4GALT2, GZMB, IL12RB1, OPA1, BCAN, CSF2, TNP2, SMC1A, PABPC4, EMP3, SLC16A1, TNS1, DHRS1, RXRA, MAPK10, MRAP, SMARCC1, TIPIN, AMIGO2, TARS1, MID1, FCGR1A, MDH1, TRAF1, PROCR, HMGCS1, SMAD7, S100A11, ITIH1, CD82, BNIP3, POLH, JAK2, PLEK2, PDLIM3, CPB1
Column: JCMM-28-e18520-s002.xlsx-Supplementary_Table_2-SERPINB2

Genes (40): CPEB2, IL7, ZW10, FDXR, ILF3, IGF2, CDK2, KLC1, RNF4, PLIN2, CACNA1H, LCP2, EZH2, MAGIX, PRSS23, CALR, TK1, CETN2, CRAT, INSIG1, ATF3, ARID5B, VNN1, IL2RA, MDK, SLC26A2, CTSE, SLC25A11, TJP3, EPCAM, H2AC25, FUT8, BASP1, TNFSF9, ITGB1BP1, LCLAT1, ALDH18A1, MAP1B, CCT5, MARCHF1
Column: JCMM-28-e18520-s002.xlsx-Supplementary_Table_2-NFIL3

Genes (39): TENT4A, CDC14B, FBN1, ZEB1, SLC26A2, IL3RA, CDC7, DMTN, DDIT4, IFI30, GSN, ARHGDIG, MARK4, PRPS2, SOCS1, GALC, INPPL1, CDCA8, MIOX, IFNB1, NR1H4, TTR, DNAJA1, SIAH1, SOCS3, CYC1, PTPN11, ATP5ME, CAV1, SLC22A5, POLD1, HBZ, TP63, ITGA5, ETFDH, NMUR1, SQLE, CNDP2, THEM4
Column: JCMM-28-e18520-s002.xlsx-Supplementary_Table_2-SERPINE1

Genes (39): HDGF, IL2RB, ADAM10, IGFBP5, ESPL1, CDKN2A, ALDH2, CALML5, HSPA4L, CLDN6, SULT1A1, MST1, HSPA9, VCAN, ARL4A, TNFAIP8, SLC25A19, KLF1, IL12RB1, AMPD3, INCENP, RETSAT, CD36, JAK2, ACP1, MGP, CACNG1, SNAP25, CYFIP1, CANT1, PTEN, ITPK1, RIT1, SLC6A6, ARL8A, FCMR, IRF2, CASP5, PDHB
Column: JCMM-28-e18520-s002.xlsx-Supplementary_Table_2-TRIB1

Genes (38): NCAPD2, CEP57, EPHX1, MKNK2, XRCC5, CSF1, SMAD7, RNF11, F3, PPFIA4, FETUB, PDE4B, SEC11A, XPO7, PCP4, KRT1, VEGFA, CHKA, SLC12A2, DYRK1A, ATP5MF, CDK7, CKS1B, IFI30, TLR1, ACE, GPC3, PRPF31, ECI2, IRF1, ARPC2, SULT2B1, STAT4, HLA-DMA, CCR1, BCL2, RAB5A, SLC29A1
Column: JCMM-28-e18520-s002.xlsx-Supplementary_Table_2-TIPARP

Genes (39): PRRX1, EIF4A3, BRAF, GOLGA4, DGCR8, SOD1, B3GALT6, SDHD, SNX24, LPAR1, NDST1, GPD1L, BCAR3, RXRG, CYP51A1, EXO1, CROT, MKRN1, MB, ABHD4, PPP2R1B, SRC, FGL2, CYP1A1, PARP12, CD7, CCT2, NDUFB7, MTHFR, CPQ, ALDOA, IL15, CXCL1, KLF7, RANBP1, PAPSS2, CNTFR, NEK7, UXT
Column: JCMM-28-e18520-s002.xlsx-Supplementary_Table_2-RELA

Genes (39): CTSE, FGL2, IDH2, PLA2G2A, MRE11, ALDH1A1, CAB39L, PBX2, CDK5R1, ARHGAP4, NAB2, KARS1, C3AR1, PRNP, GAD1, POP4, H2AZ1, TNFAIP6, SPHK1, HSPA5, ACTN1, VDAC3, ACSL5, PTK2, ABCB11, H2AJ, WNT5A, HLA-DOB, ATP6V1F, TFAP2C, CNP, SMOX, IRS2, RAD51, SEC24D, LCK, SULT1A1, IRAK2, SPOP
Column: JCMM-28-e18520-s002.xlsx-Supplementary_Table_2-BIRC2

Genes (39): ATOX1, SAP30, EEIG1, UGT2B17, RIPK2, TENT5A, POMC, ENO2, TRIM26, ARPC3, MTX2, ENO1, TFDP2, TTC39A, AP1G1, CDC42EP4, SURF1, TFDP1, ITGB3, TRAF1, SDC1, HSDL2, MYOT, DEK, SCHIP1, CDO1, DDT, ERO1A, TRAF4, F3, ME1, PEX11G, MAPK14, EEF1AKMT1, RPS6KA3, CD8A, CXCL9, AKR1C2, KIF4A
Column: JCMM-28-e18520-s002.xlsx-Supplementary_Table_2-CXCL6

Genes (39): CADM1, SLCO1A2, PITX2, ADORA2B, SASS6, MAPK1, HMOX1, EIF4G2, IL4R, MXI1, TKFC, ICAM1, SDHB, MEF2D, IDI1, LMNB1, CEBPG, ERBB2, TSC22D1, IFT88, GAA, CELSR2, PIK3CA, CD44, PLOD2, GJA1, VCAM1, BCL2, PUS1, TLR8, HMGCS1, ALDOA, CAPN5, PNP, MMP14, CTSF, CCND1, VDAC3, MAP4K2
Column: JCMM-28-e18520-s002.xlsx-Supplementary_Table_2-LITAF

Genes (39): CCL4, UGP2, HBB, CSRP1, PRSS23, KIF22, SMTN, ITGAV, KPNB1, CD151, CD274, KLK7, PTEN, ADA, NCK1, SDHC, PCOLCE, SDC4, GOSR2, MDH1, P2RX7, IGF1, NPTXR, GRK5, PDLIM5, CMTR1, IER5, XPOT, TKTL1, LATS1, SERPINA6, ALDH1A1, IL7, TMPRSS6, IER3, ID2, BAG3, LSR, CYB5B
Column: JCMM-28-e18520-s002.xlsx-Supplementary_Table_2-TNFAIP6

Genes (39): TMEM100, CALB2, CXCL11, MOSPD1, OPHN1, SULT1B1, TAX1BP3, UNG, CACNA2D2, SLC11A2, NEK2, KLKB1, JPT1, DUSP1, TMEM50A, NME3, BCL2L10, CD1D, OLFM1, SRM, GZMB, SHMT2, MIF, SLC27A1, NCS1, CIITA, GREM1, CLN8, CPM, CDKN1A, STBD1, THNSL2, CD47, RPS6KA3, EIF2S3, ATP5MC2, IL2RG, KDELR3, SSR3
Column: JCMM-28-e18520-s002.xlsx-Supplementary_Table_2-CD44

Genes (39): LBR, RCE1, GCDH, PLAUR, LPAR6, BCKDHA, NANP, CSF1, SELL, RAPGEFL1, SMC1A, CD2, SLC25A37, IER3, STAM2, CNTN1, VLDLR, PFN1, CCL7, NR1I2, GAA, CHRNG, CEBPB, RDH11, STAM, ITGB1, TSC22D1, GABARAPL1, MSRB2, IMMT, TXNRD1, CA2, DCPS, CNP, UBA2, GTF3C5, WASL, NAMPT, ADAMTS1
Column: JCMM-28-e18520-s002.xlsx-Supplementary_Table_2-INHBA

Genes (39): NT5C, NCOA4, CNOT2, IL11, FASLG, TPD52L1, GADD45G, MAP3K11, HUS1, CAV1, NR4A2, ASCL1, TMBIM6, KPNB1, GCH1, CTBP1, SLC30A1, GRINA, G6PD, RGS16, COL5A3, GPD2, MDH2, SELP, PKLR, LTB, ZNF292, C3, CCNE1, ASB13, AMACR, TSPAN4, P2RY2, TFPI2, CALM1, H1-6, GC, MOV10, ABCA1
Column: JCMM-28-e18520-s002.xlsx-Supplementary_Table_2-PLAU

Genes (39): ALDH3A1, SNAP23, MMP2, NHERF1, AK1, GPR18, IGFBP1, CD40LG, VCAN, CD36, TIPARP, HSD11B2, STC2, CDCA3, AKAP12, ABCB6, HYCC2, IL17RB, GMCL1, HSPB2, CASP8, COL11A1, PSMA7, NOD1, ABCA4, RHOB, SHC1, HRAS, DOCK9, KIF20B, SOS1, MMP3, SLC25A3, CBX8, STAB1, LEP, ACOX2, ABCA1, BID
Column: JCMM-28-e18520-s002.xlsx-Supplementary_Table_2-MYC

Genes (38): CDH8, GTF2H1, VDAC2, CD36, RAB1A, POLG2, TOP1, SLC35B2, ABL1, CES1, ATP6V1D, SLC22A5, HTRA1, TRA2B, TPST1, KRT13, SCD, PTH1R, CISH, CDC42BPA, SOD1, SCN1B, PLAUR, SPCS3, SGCA, ABCA3, DAPP1, SLC6A8, FPR1, MEP1A, ASF1B, TXNIP, IL2RA, TTR, ADCY6, FFAR2, KYNU, MTNR1A
Column: JCMM-28-e18520-s002.xlsx-Supplementary_Table_2-TNFRSF9

Genes (37): ODC1, TIAM1, COX5A, SLC23A1, ATP1A3, ZFP36L1, RFC4, GP2, SHMT2, CAVIN3, CDK13, PDHB, ELOVL6, PDS5B, ERCC3, FGF2, EBP, VDAC2, SLC25A28, PROK2, PTK2B, RASGRP1, PTBP2, PGM2, IL6ST, TAP1, POLA2, HCLS1, BDKRB2, H2AX, FRK, HELZ2, UBE2D3, GLA, GP1BA, TFRC, NLRP3
Column: JCMM-28-e18520-s002.xlsx-Supplementary_Table_2-SGK1

Genes (38): KIF1B, SRSF1, PNO1, PLAT, SDC1, SNTB1, RCL1, EPB41L2, TMEM176B, CCN5, ATXN1, APOA1, ATP6V1B1, PSME2, GNAI3, SELL, SLC1A4, TDO2, LTC4S, CD207, GYS1, PTGES, PA2G4, COX7A1, IGF1R, APRT, DHRS2, ACADM, DBF4, USP14, CDK6, CCND3, NUDT12, TIMELESS, CAB39, HYAL2, SFMBT1, NAP1L2
Column: JCMM-28-e18520-s002.xlsx-Supplementary_Table_2-TNIP1

Genes (38): LARGE1, ITSN1, SERPINA1, TKTL1, TRAFD1, COX7A2L, HELLS, SERPING1, PERP, ADORA2B, RPS14, CCR8, ADRM1, SPARCL1, MYL9, IFNGR1, AKAP12, PCBP1, COL4A2, AP2M1, ABCA1, PRKAR2A, LCP2, FOSB, FASN, GADD45A, WRAP73, TACR1, STIL, PTCH1, TOP1, SULT2B1, AQP3, ERCC8, PIK3R3, GSTT2, STX12, EIF3A
Column: JCMM-28-e18520-s002.xlsx-Supplementary_Table_2-NAMPT

Genes (38): MEST, ACTR3, CRABP2, SPEG, BATF2, ENO3, ABL1, RAP2B, PLAT, NBN, NPM1, H1-0, TF, TIMM17A, MGAT1, UBE2S, MAP3K7, KCNK15, ZBTB16, BHLHE40, TGFA, RMDN3, GP1BA, TTK, EPOR, OPN3, SIT1, CD63, SLC7A1, IMPDH2, SHROOM1, NOCT, CCL5, PLXNB2, PAOX, PLG, APP, HNRNPA1
Column: JCMM-28-e18520-s002.xlsx-Supplementary_Table_2-FOSL2

Genes (38): LDLR, TOM1L1, IFNAR2, SCG3, CD81, PEF1, POLB, NKX2-5, PRKDC, ADRA1B, DMC1, TNRC6B, CNOT6, CTF1, KRT13, CRABP1, SLC67A1, KIF2A, PRKAG1, BRCA1, ATP6V1E1, CDKN1A, LRRC15, MTCH2, TGIF2, S100A4, COQ8A, DTYMK, HMOX1, PRKN, PSME1, RNF31, NCK2, HSD17B14, CCNA2, CHST2, RIPK2, COL3A1
Column: JCMM-28-e18520-s002.xlsx-Supplementary_Table_2-PNRC1

Genes (38): MAFF, NDUFA3, HDAC9, PPAT, RAN, PPIA, TOP2A, ACSL6, CSNK2B, KCNMA1, PHKA2, FOXC1, CYBB, SLC2A3, RRAGD, GNG12, TNFRSF11B, SDCBP, PPARA, CDC27, SYK, HSPB8, NCAPH, DIO2, ANO1, COL15A1, CKS1B, PLXNB2, SSPN, SOWAHC, DLGAP5, GNB4, CPA2, SPINT2, ROCK1, SOD2, CCRL2, VAPA
Column: JCMM-28-e18520-s002.xlsx-Supplementary_Table_2-ID2

Genes (38): ALDH3A1, UBE2D3, SIRT2, EMP1, ARFGAP3, ZFP36, HEXIM1, RBP1, TIMP1, PEBP1, SF3A3, SLC25A6, LCK, STMN1, CD59, GAPVD1, UGDH, SCGB1A1, TRIM25, EIF3J, PRKAA2, FURIN, BARD1, ELF3, KCNH2, IL36R, USP1, SYNE1, CADM2, CARTPT, PSAT1, MEFV, SLC1A5, PSEN1, NUB1, NCAPH2, BCR, CCND1
Column: JCMM-28-e18520-s002.xlsx-Supplementary_Table_2-CD69

Genes (38): ELOVL5, DCN, CHRM4, GSR, MRPL23, COMP, XRCC6, CMPK1, EGFR, ALOX15B, CCNA1, CLIC3, OGFR, PROCR, CXCL10, ORC2, EIF4G1, DAD1, IDH3G, IGF1R, RANBP9, ATF1, HBEGF, SLC23A2, SPAG5, TRAT1, RAB9A, OLR1, GALE, ERCC1, AGRN, LAP3, ATF5, CDKN1C, REEP1, MGST3, ACTA2, BPHL
Column: JCMM-28-e18520-s002.xlsx-Supplementary_Table_2-IL7R

Genes (38): ATXN1, EDN2, PREP, ABHD6, SPHK1, EPB41L2, POLD3, CDC45, SLC30A10, YWHAZ, ODC1, EFEMP2, MYO1C, ACADVL, SLC2A1, CTSC, DLG4, SCARF1, CACYBP, TOPBP1, CELF2, PSMA3, UPF3B, CAPN3, PEX11A, ATG10, SLC38A3, MYL12A, MVB12A, HTRA1, HTR7, PSEN2, PSMA2, REEP6, MET, CCL22, CX3CL1, KLK11
Column: JCMM-28-e18520-s002.xlsx-Supplementary_Table_2-EFNA1

Genes (37): PABPC1, IL1R2, IDS, SLC30A5, PODXL, SCG5, PIN1, NOL8, MYH10, EBI3, ODC1, MTA1, MAFF, XDH, UBE2I, ELF1, SEPTIN9, ETFA, MATN2, SYNCRIP, YRDC, RNF213, CAT, NDUFA5, PLAC1, EDEM1, CXCL2, KLK8, APBB1, GUK1, LCT, GCLM, DUT, SOD2, MSRB1, SIRT2, CA6
Column: JCMM-28-e18520-s002.xlsx-Supplementary_Table_2-PHLDA2

Genes (36): SGCD, CDKN1A, LRP1, KLF4, XPO1, EFEMP1, PPARD, LTA4H, TIMM9, BCAM, HDAC9, NFKBIA, PCOLCE2, TNFRSF1A, TP53, FZD4, NEFH, SYT11, IRS2, ABHD2, DLD, NEDD4, DMP1, KATNA1, ATP6V1D, FYB1, HDAC2, TACC3, KLHDC3, DEF6, PTPN21, BMF, MTREX, CYP39A1, PELI1, FABP6
Column: JCMM-28-e18520-s002.xlsx-Supplementary_Table_2-PFKFB3

Genes (36): HBZ, SORBS1, RORA, SFPQ, LSM2, SERPINE2, ELOVL5, IDH3A, HCCS, PF4, BAG1, ZFPM2, ADRM1, POLR3K, SCARB1, CFB, PRPF3, KIF5B, AKT1, IL1B, TUBD1, DRAM2, KIF18B, SP1, LCK, PEG3, RXRG, SRI, ABCB9, KCNQ2, CDSN, TES, LAMC1, TTC39B, MAP7, EREG
Column: JCMM-28-e18520-s002.xlsx-Supplementary_Table_2-CCL5

Genes (36): ACKR1, PA2G4, SEMA3B, TPX2, KRT18, DCP1A, CD86, AR, TMPO, TM7SF2, RPS6KA3, DUSP1, BUB1, CDC25B, CACNA1B, MGST3, MAPK13, PHF3, ANXA4, TIMP1, DNAJB1, LYN, CELSR1, EPHX1, CPQ, CYP4F2, JAG2, VIPR1, SEC61A1, B4GALT1, SLC7A2, VBP1, TIMM8B, SLC30A3, GPC1, DCXR
Column: JCMM-28-e18520-s002.xlsx-Supplementary_Table_2-YRDC

Genes (35): TGFB2, POLA2, ABI3BP, EFNA3, ATP6AP1, TNNT2, SCAF8, RPS19, ATP1B3, DLST, PSMA6, MYL12B, KIF3C, FGF2, ACTN2, PLAAT3, TXNIP, AP2S1, BMP6, BATF, CCL17, SRSF1, MIF, RETSAT, PSMA3, CCP110, CHST2, PSMD9, MMP15, SEMA3C, IFIT1, SEPTIN4, CCND1, PML, NGF
Column: JCMM-28-e18520-s002.xlsx-Supplementary_Table_2-IFNGR2

Genes (35): CXCR4, TLR3, SLC7A5, JAK2, FKBP1B, SIRT6, RABIF, RETN, PGS1, DRAM1, TIMM13, SFN, VPS4B, ITGB2, CYFIP2, ITIH3, SERPINA6, ISCA1, P4HA1, PSMC3, IMP3, VAV2, FUCA1, CNBP, HLA-DQA1, LIF, BRCA2, GINS3, FMO1, RELA, SHROOM2, FEN1, PPP1R3C, LHX9, RAC2
Column: JCMM-28-e18520-s002.xlsx-Supplementary_Table_2-SQSTM1

Genes (35): KDELR3, KRT1, ACACA, SPCS1, AK4, NPY5R, CFB, GPR65, PINK1, AOC3, DPYSL4, FBN1, TUBGCP6, TST, ZNF707, APLNR, CEL, SLIT3, PIAS3, ABCA3, CTCF, PDZK1IP1, NOLC1, APOC1, TEAD4, GCH1, STOM, RPL18, LIPE, HRG, CDK2, EGF, UQCRQ, MPPED2, WEE1
Column: JCMM-28-e18520-s002.xlsx-Supplementary_Table_2-BTG3

Genes (35): TIAM1, NUDT9, ESYT1, ESR2, SLC1A5, ABCB7, DSC1, CASQ1, SULT2B1, GCLC, DNAJA4, RARA, SMAD2, TSN, PNP, TARDBP, CEBPA, MSH5, SPTAN1, H4C3, EFHC1, TALDO1, SIGMAR1, KNL1, BTC, SLBP, WARS1, PRKCD, LAMA1, OSMR, ACVR2A, UROD, SLC1A4, C8G, KDELR3
Column: JCMM-28-e18520-s002.xlsx-Supplementary_Table_2-GADD45B

Genes (34): DPYSL4, IDH2, CHEK2, KIF13B, KLF5, ITGAM, ICAM4, PMEPA1, ESR1, TOMM40, KMT5A, TEX15, CDK1, NOLC1, IGF2R, DTNA, CLDN7, GHITM, NRP1, PAK4, PALLD, APOC2, CCNA1, VDAC1, CCL7, GCH1, CD14, PDE6G, CD34, VEGFA, IL10RA, CPT1A, PPP1R15A, IFNGR2
Column: JCMM-28-e18520-s002.xlsx-Supplementary_Table_2-KYNU

Genes (33): PTPRR, COL8A2, VLDLR, DGKH, PMM1, KMT5A, CLPS, SHE, ATP5MG, ARFIP2, MYOF, SKIC3, SLC6A6, CD69, IDI1, CKAP4, PDLIM7, SPC25, MXD1, STIL, MOCOS, SLC38A1, TYMS, PTPN6, BTG2, GSPT1, MRPS31, ADORA2B, ICAM4, SERPINB2, CCR2, PSEN1, DNAJC15
Column: JCMM-28-e18520-s002.xlsx-Supplementary_Table_2-G0S2

Genes (33): PEA15, BCAP31, TRAFD1, GADD45A, FBN2, CD44, CH25H, UBE2L6, SPPL2A, KNTC1, EREG, TDO2, TRA2B, PARP2, HNRNPA2B1, CEBPG, MICB, ENTPD7, RAPGEF3, BARD1, RBBP8, HS3ST1, MSN, ADD1, CCR4, GPR183, CCN1, CCL20, AK1, PHB2, LTF, PPIA, TUBB2A
Column: JCMM-28-e18520-s002.xlsx-Supplementary_Table_2-BTG1

Genes (33): CPN1, MYBL2, HOOK3, ARG1, DAB2, OLFML3, ZFP36, OSGIN1, ETF1, MIF, IL4R, TARS1, MAPK11, TAGLN, AGL, VEGFB, DNAJC3, FTCD, MT2A, ABCA5, CAVIN1, DECR1, CD44, DDB1, MAFF, FUS, MMP9, CLSTN3, ATP2B1, DCTPP1, ADD3, IGFBP2, TNNI3
Column: JCMM-28-e18520-s002.xlsx-Supplementary_Table_2-MCL1

Genes (33): ANKRA2, PFN2, PFKL, PCSK1N, SUCLA2, CYP11B2, ITGA2, RPL6, SOX9, P2RX4, NFX1, SULT2B1, TNFRSF1B, ATP2A2, CAV1, SUN2, TROAP, SUCLG2, RIT1, KCNIP2, RETN, ME1, CASP2, UROD, GFRA1, EXOSC10, ADD2, PNPT1, EGFR, MAGI2, ACTC1, NR3C1, SMC3
Column: JCMM-28-e18520-s002.xlsx-Supplementary_Table_2-VEGFA

Genes (33): CPOX, TOMM70, RAD52, NBL1, KLF4, HBEGF, COQ3, SDC4, IL16, DDIT4, SOAT2, RAC1, ANXA4, GATA1, IDE, RNASEH2A, FARP1, CTH, DHX58, CCNF, PCLO, KLF6, PARP2, BEST1, BMP2K, MEF2A, CLDN16, TENT4A, MID1IP1, EEF2, GOT2, TRAF1, DDT
Column: JCMM-28-e18520-s002.xlsx-Supplementary_Table_2-MAP2K3

Genes (32): BTG1, FABP1, MMD, KLF6, GPC4, NABP1, PLCB2, TFCP2L1, BTG3, CRB3, SLC37A4, IDUA, ACKR5, CFP, RAD51C, DEK, BPGM, CUL3, SVIL, GPC3, DPP4, EXOC2, DLG1, DOCK10, ANKRD2, SMS, CD44, DLAT, COL1A1, PTGES3, HSD11B2, ADCY6
Column: JCMM-28-e18520-s002.xlsx-Supplementary_Table_2-CDKN1A

Genes (33): DLG4, CENPM, CASP6, ALDOA, PSMA1, ACP2, PDCD1LG2, ARL6IP1, NR0B2, SCHIP1, CYP4B1, CLCN3, CASP8, CCN1, GADD45B, MAPK14, PAIP1, TGM2, COQ8A, AKT2, RAD17, ITGB4, FLNA, BMP2, ATP6V1H, CBR3, WDR1, SCN1B, HR, SH2B3, ARL4A, WAS, ITGA2
Column: JCMM-28-e18520-s002.xlsx-Supplementary_Table_2-CCN1

Genes (32): LAMA2, TLE4, ABCD2, H2BC12, HOPX, E2F2, TRIB3, GLCE, HOMER2, TNFAIP3, H2BC3, IFI30, NDUFB2, PPM1B, ARHGAP10, DEPTOR, RAD51C, BTG2, PSMC6, THBS1, HMGB2, ACVR1B, CHRNA5, RABIF, BANF1, ITGA10, NTHL1, DGUOK, ITGAL, DDAH1, HNF1A, CXCL8
Column: JCMM-28-e18520-s002.xlsx-Supplementary_Table_2-TANK

Genes (31): SRC, GPR83, FGF22, DENND2B, CDC42BPA, CYP26B1, CTPS1, HAGH, BAIAP2, HPN, FDX1, CBX5, ARAF, NPTX2, CA12, POLL, MYC, HOXD11, UFM1, BTG3, INHBB, COPB2, G6PC1, GLIPR1, KLRD1, ACE, FYN, CCL2, PLPPR4, PDGFRB, CIDEA
Column: JCMM-28-e18520-s002.xlsx-Supplementary_Table_2-IFIT2

Genes (31): RFC1, KDM7A, ANPEP, GAL, DSC2, ARHGEF12, AMD1, ATP6V1C1, VAMP8, IFRD1, SEMA4D, TRIB1, ARHGEF6, CAVIN1, ATRX, HEXA, HSPE1, RARS1, HPCAL4, HADHA, IDI1, H1-0, FGL2, DDC, PDGFB, SMAD5, TFCP2L1, ITGA6, PAPSS2, CCNG1, SIRT1
Column: JCMM-28-e18520-s002.xlsx-Supplementary_Table_2-IL18

Genes (31): MARCKS, HS6ST2, OPTN, TLR2, VWA5A, SLC1A1, BGN, CD46, P3H1, AADAT, TGFBR3, KALRN, FAM120A, NCAM1, OXT, MPG, HTR5A, AQP3, CBX1, STC1, KLF6, CASP7, ETFB, ACOX3, SH2B2, COL4A1, POLD2, F2RL1, CD48, ATP6V1C1, ACTG1
Column: JCMM-28-e18520-s002.xlsx-Supplementary_Table_2-TUBB2A

Genes (31): PECAM1, RAP1GAP, CDK1, DUT, PPM1G, VEGFC, BAG1, SAR1B, DSCC1, CCND2, ABAT, TGFBR2, PRDM4, MVD, TALDO1, NIN, ANXA10, PLCL1, REEP6, IMMT, SECTM1, PPP1R15A, CD48, NMT1, MAOB, CHMP1A, SYNGR2, EBP, KCND1, DLC1, DRC1
Column: JCMM-28-e18520-s002.xlsx-Supplementary_Table_2-IRF1

Genes (31): NUP58, NDUFB4, DHRS7, PTGFR, GNAI3, MMP7, CTNS, PGM2, SELP, JAK2, NHERF4, ILF3, FRK, HSPH1, TXNIP, POLA1, IL15RA, CXCR6, PCM1, NF2, MACROH2A2, PLOD1, PSMC6, TSPAN13, DKC1, PICK1, HNRNPD, IL2RG, CTSD, MMP14, FBLN1
Column: JCMM-28-e18520-s002.xlsx-Supplementary_Table_2-FOS

Genes (31): FDXR, ADH5, COL15A1, CLVS1, SDC2, YTHDC1, ANKH, SLC16A1, CD40, NRIP2, RALBP1, NFE2L1, C9, DEPDC1, SLC1A2, AFF1, MTMR10, GLIPR2, ADAM9, SERBP1, TYRO3, PTPRE, ATP2C1, UQCR10, DUSP6, APEX1, ETS1, PIM1, SGCD, AGO4, COL6A3
Column: JCMM-28-e18520-s002.xlsx-Supplementary_Table_2-OLR1

Genes (31): PPP2CB, SMPDL3A, EZR, ITK, CRAT, ELL2, CFH, AFF1, RALA, GMPPB, GP1BA, PCDH1, NSDHL, CCNT1, CPB2, CSTF2, NMT1, PRDX5, CNIH2, ETFDH, HMOX1, TRAFD1, PLOD1, DCK, RRM2, CRP, ARHGEF9, RHOT2, RGS11, KLK10, HINT1
Column: JCMM-28-e18520-s002.xlsx-Supplementary_Table_2-RHOB

Genes (31): TFAP2C, MATN3, PLSCR1, S100A13, ZWINT, DMPK, SLIT2, ABCC2, SSH2, LAT2, CYLD, RPN1, NAGK, PAXIP1, TAPBP, DHCR24, ADIPOR2, IRF2, PRDX4, NCR1, HLA-DRB1, COQ5, SLC2A1, CPEB3, CDKN2C, P2RY2, GRM8, GPX4, ALOX15B, TGFB1, NFKB1
Column: JCMM-28-e18520-s002.xlsx-Supplementary_Table_2-AREG

Paper: PMC11221067 (part 2 of 3)
